Paper: PMC7248526
Gene lists read by software from the paper's tables and supplementary files (Rummagene). Names were converted to human gene symbols, whatever the organism studied; row order is not kept.

Column: mmr-22-01-0043.nxml--Unnamed_0
Caption: according to the manufacturer's protocol. The primer pairs used for qPCR are listed in **Table I**  Primers used for reverse transcription-quantitative PCRGeneCDK1CCND1BCL2CASP3CASP8CASP9GAPDH
Genes (7): BCL2 CASP3 CASP8 CASP9 CCND1 CDK1 GAPDH
